Paper: PMC5320079
Source: Rummagene, which extracts columns of genes from supplementary tables. Genes are given as human symbols even where the study used another organism, and not in the table's order.

Column: srep40473.nxml--Unnamed_11
Caption: ten most significant sequenced peptides for each of the five groups are presented in **Table 2**  Most significant sequenced peptides associated with RA, PsA OA, IBD, or healthy controlsPLAAUMODCOL1A1MUC12FXYD2COL1A2COL4A5FGACTSAHBDFREM2ICAM5S100A9APOA4HIST1H2BKCOL8A1CUX1COL3A1PRIMA1COL2A1,COL9A2MYL3ATG12SNX9PCDH12TRPC4AP
Genes (25): APOA4 ATG12 COL1A1 COL1A2 COL3A1 COL4A5 COL8A1 COL9A2 CTSA CUX1 FGA FREM2 FXYD2 H2BC12 HBD ICAM5 MUC12 MYL3 PCDH12 PLAA PRIMA1 S100A9 SNX9 TRPC4AP UMOD

Column: srep40473-s2.xls-RA-Prot_Symbol
Caption: Supplementary Table 1
Genes (67): ALB ANTXRL APOA4 ARFGEF1 B2M BCLAF1 C3 CD99 CDH22 CHGB CKAP4 CLINT1 CLU COL13A1 COL16A1 COL1A1 COL1A2 COL21A1 COL22A1 COL26A1 COL27A1 COL2A1 COL3A1 COL4A1 COL4A2 COL4A3 COL4A4 COL4A6 COL5A1 COL5A2 COL5A3 COL8A1 COL9A2 CUX1 ESPN EWSR1 FGA FGB FMN1 H2BC12 HBB HBD HOOK3 HROB ICAM5 ITGA10 KANK1 KRT4 LONP1 MYL3 NMI PIGR POTEF POU2F2 PRIMA1 PTPRU ROBO4 RTL9 S100A7 S100A9 SCRIB SECTM1 SERPINA1 SPP1 TTR UMOD UNC119

Column: srep40473-s2.xls-OA-Prot_Symbol
Caption: Supplementary Table 1
Genes (27): COL11A1 COL11A2 COL1A1 COL1A2 COL22A1 COL25A1 COL2A1 COL3A1 COL6A1 COL7A1 COL8A1 CTSA FCAMR FGA FGB LMAN2 PAXIP1 PCDH12 PIGR PLAA RBP4 S100A9 SERPINA1 SNX9 TRPC4AP UMOD VGF

Column: srep40473-s2.xls-PsA-Prot_Symbol
Caption: Supplementary Table 1
Genes (32): APOA4 ARID1B B2M CD99 COL15A1 COL1A1 COL1A2 COL26A1 COL2A1 COL3A1 COL4A5 COL4A6 COL5A1 COL6A1 COL7A1 COL9A2 CSTA CTSA CUX1 FGA FREM2 HBB HBD HRG HROB ICAM5 INS POTEF S100A9 SCRIB SPP1 UMOD

Column: srep40473-s2.xls-IBD-Prot_Symbol
Caption: Supplementary Table 1
Genes (52): ANTXRL APOA4 ATG12 B2M C3 CD99 COL11A2 COL13A1 COL14A1 COL15A1 COL18A1 COL1A1 COL1A2 COL21A1 COL23A1 COL25A1 COL2A1 COL3A1 COL4A2 COL4A3 COL4A4 COL4A5 COL5A2 COL5A3 COL7A1 COL9A2 EIF4G2 ESPN FGA FMN1 FXYD2 HBD KNG1 KRT13 KRT4 MUC12 MYL3 ORM1 PCDH12 PER2 PGRMC1 PRIMA1 PRKAG3 S100A9 SERPINA1 SLC39A5 SNX9 SPP1 TRPC4AP UMOD VGF YTHDC2

Column: srep40473-s2.xls-HC-Prot_Symbol
Caption: Supplementary Table 1
Genes (15): APOA1 BCL9L CLU COL1A1 COL1A2 COL3A1 COL4A5 FXYD2 GATA2 MUC12 OSMR PIGR PLAA SPP1 UMOD

Column: srep40473-s3.xls-Tabelle1-Prot_Symbol
Caption: Supplementary Table 2
Genes (44): APOA1 APOA4 ATG12 BCL9L CLU COL11A1 COL11A2 COL1A1 COL1A2 COL2A1 COL3A1 COL4A4 COL4A5 COL5A3 COL6A1 COL7A1 COL8A1 COL9A2 CTSA CUX1 ESPN FGA FREM2 FXYD2 H2BC12 HBB HBD ICAM5 LMAN2 MUC12 MYL3 PCDH12 PIGR PLAA PRIMA1 RBP4 S100A9 SCRIB SERPINA1 SNX9 SPP1 TRPC4AP UMOD YTHDC2
